Gene lists read by software from the paper's tables and supplementary files (Rummagene). Names were converted to human gene symbols, whatever the organism studied; row order is not kept.

Genes (387): IDO1 NELL2 GRHL2 KIT NMNAT2 TMEM200A TFAP2C RABGAP1L LHX4 CAMKV SLCO4A1 DACH2 PRKG2 GALNT3 ALPL PRAC1 PLP1 PGBD5 GDA GLT8D2 GRM4 PLA2G3 RET A4GALT BRSK2 NMB CACNA2D1 DDX60 RHBDL3 IRX2 GPR160 THBS2 ESRP1 WFDC2 GALNT18 MT1H POU5F1 ZSCAN10 A2ML1 CRMP1 TMEM154 GPM6B LEFTY2 MGAT4C GRIA4 CPNE7 GAL MT2A CRABP1 MEIOC CHRNA5 PRKG1 NMU CCDC88C AMPH THY1 SHFL MT1F GABRB3 MAMDC2 TRIM22 PMAIP1 GASK1A KRTCAP3 VAV3 PSMB8 MAFA KCNQ2 CDCA7L PPP1R1B CDCP1 SCN9A EPHA1 RYR1 EFEMP1 DSEL UTF1 H1-6 TNFSF11 HES3 TLL2 MT1E LHFPL4 WSCD1 VSNL1 MATK PPM1N ATP2A3 RGS10 ADD2 MET MCTP2 TCERG1L SCG3 TMSB15A CBR1 TACC3 BDNF IGSF21 CPT1A ALDH1L2 GUCY2C SH3GL2 SH2D5 GALNT17 VASH2 MYC CYB5R2 SFRP2 TNNT1 CLDN10 FOXO1 CNMD CDT1 CYP2S1 JAZF1 CBR3 SYT6 CGAS ZIC3 TMEM132D SCN4A TRABD2A PDPN CDCA8 EBF2 TUBB3 CNTN1 GBX2 SHC3 MCOLN2 NKX1-2 GOLGA6C KCNK5 RARRES2 LRAT NR5A2 FEZF1 L1TD1 GUCY1B1 JPH4 RAP1GAP2 PKIB DRAXIN NTRK3 HTR7 MAL2 SNTG2 RGS7BP ANKRD13B PAX5 GLB1L3 AJAP1 MEGF10 IRS4 SOX2 USHBP1 DPPA4 TMEM132B CHST4 SYK RBM46 GABRA3 ZIC2 OLFM1 INPP5D LRRN1 NECAB1 SPP1 CNTNAP3 IGFBPL1 HHLA1 LEFTY1 CHRNB4 FAM110C VENTX SLC9C1 DCLK1 BNC2 CALN1 CHST8 PPP4R4 RBM47 MGAT5B DUSP6 SULF1 PPP2R2C SLCO4C1 RASGRF2 PAK3 NTM TRPM3 GABRA5 TMEM266 STXBP5L NODAL H1-1 CKMT1B SLC6A15 ABHD12B ADCYAP1R1 MYB ST6GAL2 FHDC1 SHANK2 ISLR2 KIF1A CAV1 NEFM MYLK GDF3 SHISAL2B MBP ARFGEF3 LMX1B MBOAT1 KIF5A ACP5 ECEL1 PMEPA1 GABRA1 OPRK1 CACNA2D3 ZNF492 SGSM1 KCNAB1 LRP8 PCSK1 JAKMIP2 VGLL3 CSMD2 RHOH NBL1 PDP1 STMN2 TNFRSF8 CD9 ADAMTS16 GLDC MLPH SCNN1A H4C13 CFAP95 PPP2R2B PCSK9 KCNQ3 SPC24 CKMT1A FOXB1 ZNF488 NPTX2 MT1X NTS ST14 UNC13A SIX4 KIAA0408 FAR2 TAP1 TMEM59L PLEKHF1 BICDL2 CDH1 GRID2 CRLF1 ITPR3 TC2N CLDN7 ETV5 CCDC152 ATCAY HOXB13 CACNB4 ALDH1A3 TLE1 NOS1 TROAP VRTN CADPS2 MMP25 MFSD2A GABRQ RND3 NETO2 MOCOS MTCL3 ARSJ MMP17 PRDM14 SOX21 USP44 LCK ETV1 CDKN3 DNMT3B PPM1E CHRDL1 RNF182 TRIML2 PTPRZ1 OSBPL10 FBXL16 H3C3 SIX6 CUZD1 SOX3 PDZD4 SLC35F2 PALM3 DBI NETO1 GNA14 AP1M2 KLKB1 CARD11 HAS3 MMP9 H2BC3 SLITRK3 MCTP1 TNMD DPPA2 KCNG3 NEFL NRXN1 CRIP3 ARID5A GNG4 GRIN2D HOMER2 SYT1 POLR3G LPAR4 TIMP4 SOX1 TTYH1 NFASC PLA2G7 UGT8 MT1G CA8 PRKCG BEND4 CACNG7 NRG3 SCGB3A2 CDCA7 POU3F1 PIM2 IQGAP2 RORB ZIC1 PNMA2 FBP1 PIPOX ONECUT1 FAM131B TERT ZDHHC22 FMN1 TSHZ3 DOCK2 ADAMTS20 EPB41L4B FGF19 M1AP RELL2 FAM124A GRIK3 ETV4 RASSF2 ANO2 PTPRB C8orf34 PAX6 NFE2L3 ELAVL2 NMI FUT9 FOXD3 SLCO5A1 NANOG RNF175 POU5F1B CALB1 ADCY2 SLC24A2
Column: pone.0141066.s005.xlsx-cluster_I-ID
Caption: of genes associated with pluripotency, including POU5F1, NANOG, SOX2 and FOXO1 in this cluster (**S2 Table**)  Gene expression clusters of human ESCs.Expression differences for different genes across time and genetic perturbation of H1 ESCs differentiating along the cardiac lineage. Reactome pathway analysis of those clusters is shown.(XLSX)  Click here for additional data file

Genes (106): AP3B2 SLC6A1 VWF TRPM2 EOMES SP5 CYP1B1 GABBR2 STK31 TMPRSS11E ARHGAP40 CHP2 NTN4 SMIM24 CD177 THBD SOX17 ENC1 SHISA6 IFIT2 MYO3B KCNH5 APLNR MAPK10 DIO3 SERPINB9 GSTT2 TBR1 KCNJ2 CD1D DCDC1 DKK4 CHRD TRDN MIXL1 GSTT2B GPM6A CSMD1 TTLL6 BMP3 KLF8 IL18R1 KCNG1 C3 ST8SIA6 TBC1D2 TAFA2 ANGPT2 PLSCR1 RAB26 CLDN11 TAF9B TLL1 GRIK2 TBX6 SHISA2 FGF4 NTN1 MME GABRB2 GSC PCDH10 APLN SLC5A9 SEZ6L IL33 JAKMIP1 CYP26A1 KCNV1 DNAH5 CDA DLL3 OTX2 FGF17 UNC80 WNT3 COL13A1 SLC16A12 PRSS1 OR52A1 MCOLN3 PIK3R5 SEMA5B SAMD3 RFPL2 CER1 ASB5 HHEX RASGRP1 CALCR LZTS1 TBXT IL33R MMP23B COL9A2 ADGRG2 CXCR4 GAD1 DUSP4 CADM2 FAM167A TMPRSS13 MNX1 LHX1 SIX3 ADAMTS15
Column: pone.0141066.s005.xlsx-cluster_II-ID

Genes (74): MYOM1 ALPK2 LDB3 NKX2-5 MYL7 KLHL41 SLC8A1 TECRL FILIP1 XIRP1 PPARGC1A UNC45B DOK4 NID2 HAPLN1 TNNI1 MEF2C MSRB3 ENO3 DPF3 MYO18B MYL4 CHRM2 LIX1 RBM20 CMYA5 MYBPC3 BMP5 PPP1R3C TNNC1 TBX2 TNNT2 MEIS2 MYL3 MYH6 TRIM55 CAPN3 SMYD1 MYLK3 ADAM28 COL2A1 CACNA1D CSRP3 ZEB1 SHD DGKI SORBS2 PDE3A TBX20 BMPER UNC5C POPDC2 CTNNA3 NEBL HAND2 PALM2AKAP2 NRP1 FHOD3 ST8SIA1 RCSD1 GUCY1A1 MYOCD RGS4 CBLN2 TGFB2 TMOD1 PLN HSPB7 ISL1 KCNQ5 MYH7 SMPX PYGM JPH2
Column: pone.0141066.s005.xlsx-cluster_III-ID

Genes (271): ALDOC LPCAT4 PDGFD CNPY1 INKA2 IGIP NXPH3 GAS1 FGF13 LDLRAD4 NKD1 PIP4P2 EVX1 DUSP10 ASTN1 CACNA1G RNPC3 PDZRN4 KBTBD8 EFHC2 NAGS RRAGD ADCY1 GCNT1 CHN1 BHLHE41 WNK2 ENOX2 NFKBIZ LRRC4B VSTM4 KLHL14 TNFRSF11A TNNT3 SLC27A6 NPY1R ALDH4A1 UBE2L6 RALYL DBP GADD45B GAP43 SKIDA1 ARHGEF25 ITGA9 PCYOX1L ADAP1 KCNJ11 SPAG4 SEMA6B MTMR11 LRRC75A ACOXL ARC NR4A1 E2F8 KATNAL2 MLF1 MAP2 CPNE4 TEDC1 PACSIN1 CELF2 NPPA MYH11 SLC5A12 FXYD1 NPR1 UNC5CL DAAM2 KDR CAPN6 ZNF385D GPR19 VWC2 CNTFR HAP1 KCNA4 LACC1 SH3GL3 ADAMTS5 PCOLCE MARK1 ANKDD1A PLAAT1 LRRC4 TMSB4Y ADORA1 DPF1 ADAMTS3 TULP1 SLC41A2 SERINC5 BSPRY XPO4 LOXL3 SPOCK1 RCAN2 CRIP1 LINGO1 ZNF132 TNNC2 DIXDC1 FERMT1 CTNNA2 CACNA1A VWDE ABCC9 SORCS2 FSD1L FOXI3 ATP8A2 IGSF5 CELF5 TMEM132C SRCIN1 ABCG1 MYT1 PITPNM3 NPY5R SORCS3 HS3ST5 IRX5 OSBPL5 EXTL1 CITED4 NAV3 ADCY8 TMEM54 ADRB2 EGF SORCS1 PAQR9 SYT4 NPFFR2 KCNJ12 SLFN12 PRKAR2B NFIA PLCB4 ZBBX ADGRB2 ARTN VIPR2 CACNA1I C1orf54 GNRH1 PDE4B SHANK1 CCDC102B HMCN1 DUSP26 FEZ1 APOBEC3B TSPAN7 OGDHL ATP1A3 GTF2A1L RBP7 SLC25A4 PHACTR1 GPR158 KCNN1 PTN APCDD1 MOXD1 LTBP4 PTCHD1 SSBP2 SYPL2 ERC2 FOXH1 NGFR CHRNA3 AQP4 BMP7 TCEAL7 AK7 GEM RADIL SCG5 CA14 RBFOX1 ADAMTS8 RASGRP2 ARMH4 XPR1 PRRX2 STXBP6 GAS2 FUT3 NRTN ANKRD37 GRPR VLDLR C20orf203 PRKCH TNNI3 ANO5 FSTL5 PAQR5 CD14 FGF8 TOX LAMA2 OPCML WNT5B TSPEAR IFI27L2 SLIT1 SNCAIP COL9A1 LMO3 ACBD7 ARX NRXN3 OXCT1 XK MAN1C1 DLGAP1 SLITRK2 KIAA1549L PRKAA2 PAIP2B ADRA2B XIRP2 ACTN3 POLR3GL RIMKLA STYK1 FOSB SOX11 CDH4 WNT5A TBX1 SNAP91 NT5M BMERB1 C1QL1 ZMAT4 HEY2 TXLNB ADSS1 UNC79 DYNLT5 SMOC2 CDH8 ITPRIP ARK2C ATP6V1G2 RRAS ASIC3 ICA1L BHLHE40 ZC3H6 FZD2 MBNL1 NLGN1 PLPPR1 LRRC17 GDPD1 PAX7 CFAP43 IRX4 SGCB SLFN13 FUT5 SOBP ICAM1 CXCL12 C6orf141
Column: pone.0141066.s005.xlsx-cluster_IV-ID

Genes (208): CCDC9B CADPS HDAC9 PTH1R KIAA0319 MYOZ2 GALNT5 GIPR TNNI3K EPHA7 PPP1R3A PLEKHA2 CRIP2 RXRG TMEM38A SCUBE3 LRRC10 PDLIM5 HPSE2 ATP1A2 MAP3K20 CLGN FAM241A MPPED2 TRIM63 SNTA1 PPP1R12B POU4F1 LBH TCAP PLPPR4 CLCNKA DNAJC5G TXNIP USP2 VEGFC EPHA3 TFEB PDK1 EMP3 TRIM54 DES FABP3 ATP1B2 LRRN4 FBN2 TWIST1 SH3BGR COL22A1 CLCNKB PDK4 TGM2 GPRIN3 LOXL4 VSTM2L NIPSNAP3B MYPN ILDR2 KCNH7 MYH7B FBXO32 C10orf71 LSAMP SMTNL2 NFIC HIF3A DCLK2 CAMK2A NCAM1 CDH10 MLLT3 AMY2B GCK PKIA FBXO40 TSHZ2 APOBEC2 CCDC69 JAG1 HS6ST2 SLC47A1 COL6A6 POPDC1 MASP1 PDE4DIP NEURL1B HCN4 FHL2 DPY19L2 RGS3 TGFB3 INTS6L NCALD ENOX1 CACNA1C FGF9 SPTB CNTN5 FRMD3 FSD2 TRH SLC25A12 MROH7 PPP1R1A SYNPO2L ACP3 EGR1 LAMA4 MGARP CREM IRX3 PPP1R13B PLXNA2 PRKN RASSF5 SLC6A16 GRIN2A RNF207 RBM38 POPDC3 CLIC5 COLGALT2 ODAM C7 HSPB2 TSPAN2 KCNJ5 ZNF704 ASB2 SRL SEMA3C ADAMTSL1 ZC2HC1A PROX1 PPFIA4 KLHL31 SYNPO2 HTRA1 CORIN SNAP25 CACNB2 SGPP2 ACOT11 KCNIP2 PGM5 DACT3 ADAM11 PALLD LEF1 DCX ENTREP1 RYR2 FAXDC2 BCO2 ITGB1BP2 RERG LMO7 MTUS2 CKM SLC46A3 GRIK1 SYTL3 NKX2-6 CASZ1 NELL1 DDX60L AKAP6 GJA3 LGI4 PTGER3 KCNIP4 KCNN2 LMOD1 PRR16 HCN1 GPR162 CORO6 RRAD HTR1B FAM78A FIGN FGF10 ADPRHL1 CASQ1 LRRN3 SPEG COL11A2 PGAM2 SDK1 PPP1R14C CGNL1 LRRC39 FIBIN S1PR1 BICC1 IFIT1 SLC30A3 KCNH2 LIX1L ASIC4 SLIT2 RBMS3 MB HRC BACH2 TBX5 RAPGEF4 EEF1A2
Column: pone.0141066.s005.xlsx-cluster_V-ID

Genes (163): CXCL14 SLC25A18 CAPN12 TM4SF1 LOX AKR1C2 PALMD SLC22A7 PIGZ PF4 OIT3 ATP2B2 DSCAML1 AHSG SYTL4 CSGALNACT1 ALAS2 GDF15 AKR1C1 LIPC CATSPERG S100A4 APOC2 LIMS2 ITPKA PID1 TYRP1 IL6R SPON2 PCSK5 PRAP1 RBP2 POSTN PDGFRB DKK1 ITGB6 SERPINA1 TMPRSS6 EGFR THRB COL6A3 IL32 DCN FOXF1 VASH1 TF CD44 PARD3B AQP1 CLDN1 PGF SLN ALB LY75 RGN HBG1 CD248 AGT CACNG4 NOL4 DIO1 GPRC5A ITGA1 PDLIM3 ELOVL2 HBG2 INHBA AKR1B10 KLHL13 TMEM184A PTGS1 SLC1A4 APOC3 FAM151A CDX2 HHIP SULT1E1 HAVCR1 LGALS2 PLEK MMRN1 CLIC6 ANGPTL3 SERPIND1 ADAMTSL3 UNC93A NMUR1 MLIP SOX6 TGFBR3 ASGR2 USH2A SPINK1 UGT2B11 PLAGL1 PRSS22 HBZ RIPOR3 PDE8B ENTPD3 RAB27B IGSF10 HGD FABP1 SPON1 KYNU HBA2 HNF1A PARM1 HBE1 CIDEB PKHD1L1 ACTG2 ANPEP HPX CYP1A1 CRYAB CCN4 ITGB3 DNAH8 LURAP1L SYTL2 CCL2 ITGA11 RAMP1 SLC30A10 IGSF1 HSD17B14 HOXB4 MMP1 FMOD CDHR3 ARHGDIB LGALS3 SERPINA7 KCNJ8 S100A6 SLC19A3 CREB3L3 MUC20 APOA4 MUC16 SAMD5 PLG P2RY6 SULT2A1 DUOX2 ADGRF4 FMO1 EMCN CDH17 TKTL1 LGSN HKDC1 CNNM1 G0S2 GCGR UGT2A3 HOXB3 ADAM12 COL24A1 HBA1 NUPR1
Column: pone.0141066.s005.xlsx-cluster_VI-ID

Genes (46): HNF4A AFP CFTR FLNC ALDH1A1 IGF2 ANXA1 ANKRD1 FLRT3 SYTL5 ACTC1 SLC7A7 FRZB TTR APOA1 S100A16 RBP4 LCP1 A1CF EPAS1 MYOF CDH6 FGG PDZK1 GSTA2 APOA2 SPTLC3 S100A14 COL3A1 HMGCS2 FGA MTTP NPPB HABP2 IGFBP5 LRP2 IGFBP3 FILIP1L CCDC141 FGB VIL1 CUBN APOB AMOT TTN LUM
Column: pone.0141066.s005.xlsx-cluster_VII-ID

Genes (665): NPRL3 NR4A2 KLHL17 ZNF276 LBH TP53I13 CBFA2T3 AUP1 DCHS1 GRN DHRS3 PDGFRA NFIC PCDH7 RIN1 PTPDC1 ZBTB4 MSX1 SPTB TMEM255B GGT7 TRIM35 HCN4 ITPRIPL2 INPP5A NUMA1 EPS15L1 ISL1 ZFYVE27 SEMA6B DLK1 DIABLO CLIC5 MRPL23 STX8 CA9 ACOX1 METRN NEURL1 ATXN1 ERLIN2 NOL3 DNASE1L2 LAT ZNF503 EXOC6 SLC35G3 FBXL6 WDR86 EPHB2 TCAP JUP CDAN1 DDIT4 EFNB1 BNIP1 SSBP4 MTCH1 HHEX EBF4 INHA CLDN5 SLC25A4 NFATC2 CAMK2N1 HOXA1 NKX2-6 ARK2C AKT1 BAD SAMD10 UNC45B CACNG8 COL1A1 FBXW11 NRG2 NR2F6 PLCB2 AMFR BEGAIN SMIM24 RASD1 SMAD2 CDKN1C CRACD CAVIN1 TRIM39 DLL4 PEAR1 GPR161 TUBG2 VPS8 NOXO1 UVSSA ZFR2 EMP2 GRIN2C HCFC1R1 CHID1 IRF2BP1 HIVEP2 CIDEB TM6SF1 RBM20 CRACR2B GPR162 ST3GAL1 FLT1 GLP1R IQSEC1 MAN1A1 MCAM MEX3B ETF1 DBP EGR3 DHX32 SHE TAPBP PALM2AKAP2 ZNF385A PDE3A KRT18 UNC5B TSHZ1 FTO NKX2-8 DAZAP2 TBX5 CAMK2A WNK4 EVI5L CASP7 STARD9 TEAD3 KIDINS220 CCND2 MAST3 NECAP2 HTRA1 TLE6 TET3 REM1 MIGA1 EPHB1 NLGN2 OBSL1 SORCS2 P3H4 CLEC3A NEO1 DUSP2 CERCAM RHBDF1 VIL1 USP47 PTK2B AGRN HAND2 SAMD4A MESP1 ZNF703 ARV1 BAIAP2 SPEF1 DCAKD TPP1 ATP5MC2 TYMP BCOR NELFCD CORO2B RIPOR3 CAP1 NFATC1 FAM78A NRBP2 UBE2I TRAPPC1 ZNF516 PTP4A2 BMI1 NFIB PLXND1 PIGQ RGS4 CLSTN2 EGLN1 TP53INP1 SLC30A9 COG6 ADAMTS1 DDN SMAD6 POLR2C SMG6 VPS52 RHOBTB3 SLC27A1 ARHGAP23 TP53INP2 COASY RYR2 FLT4 SMARCD3 FABP3 SHISAL2A PTH1R TULP1 CDK4 THSD4 ARAP3 MPPED2 AEBP1 ATP2A3 KRABD3 ARHGEF10L RING1 INPPL1 SYNDIG1 RND2 CNTFR ZDHHC21 CALCOCO1 RNF223 SH2B3 NAV1 TCEAL5 IGF2 ZEB2 TRIM67 CTIF TMEM185B PTPRS TNRC6C KAZALD1 CDC27 DUSP26 RNF208 DYSF LGI2 ELP4 LRATD2 JAK3 BLVRB SOX6 LEF1 B3GALNT1 SPON1 PRKCH CMTM8 SPEG ID3 RUSC1 PTGER1 CSRP1 CHPF2 CREG1 GATA5 UNC13B CBX2 TOMM6 MYH7B PLPPR3 LINGO1 SLC34A1 ADGRB2 ADRA2B KIAA1671 SDK2 NOVA2 FAM171A2 IRX4 HDAC7 CBL NR2F2 SLC35D3 KDM4B RNFT1 HOXB1 TACR1 ADCY4 MKLN1 KEAP1 TMEM235 SULF1 TAMALIN HGF MAP1A RGS22 TLX1 MEIS2 TRAPPC6A SFRP5 IER2 NPHP4 ZBTB38 RNF122 KCNN1 MFNG GNAS PAX6 FOS DACT3 VILL CACNA2D1 RAP1GAP2 ARHGAP45 LRRC49 ATF3 GMPR ADIPOR2 CD248 YKT6 FGF8 ZNF76 SMAD5 ZNF644 SBK1 CTDSP1 IRX3 ENHO WNT5B BCR IRX1 PODXL FAM184A EXOC3L2 TUBB2A RFTN1 PHOX2A GINS2 PNMT GLRX TMEM200B PPIB TMCC2 YJEFN3 KIF26A ARHGEF25 ATP6V0C FAM178B RNF207 NOL4L HAND1 BMP5 GADD45G ZNF337 DOK1 SEMA6C PLXNB2 LOXL1 IRX5 C14orf180 CRB2 FLRT2 MTUS2 IRX2 EDIL3 DGKZ LTB4R PLPP7 PPP1R3D PDE4A PGF GSS SCYL1 ZNF326 BCL6B PYCARD TPM2 EVX1 CADM4 DPF3 FAM53A SH3PXD2A COL2A1 MINPP1 CHD3 NTN4 GAS7 PRRX2 DPYSL4 E2F2 FREM2 SREBF2 BMP7 CASP2 TBC1D24 FUT4 TFEB SGMS1 SOST MSX2 ID2 ESM1 ZBTB42 PDE4DIP CNTNAP1 RTN4RL2 MTA2 SVEP1 WNT11 MYL7 ZNF579 FGFR3 CCDC102A ADAM12 MECOM NES LRRN4 UVRAG TSHZ3 DKK3 TEAD2 SEC22B KCNAB2 BMP1 KCNH2 DEGS1 PI16 FBXO32 PLCE1 TNFAIP2 HSD11B2 PGA5 JDP2 LBX2 ZNF467 LYL1 MINK1 HOXB2 EFR3B ZBTB46 ZNF169 TP53I11 JSRP1 NCALD IRF5 PPP1R16B MEF2C TXNIP TBX2 TMC3 ARHGAP27 RUNX1 TSPAN15 CLIC6 RHOC TMEM259 RRAD NPR1 WNT5A ATP9B RELT TSPY3 CYB5D1 SLC8A1 DUSP1 SFXN3 SOX18 ATP9A SNX18 TGFB1I1 HIBADH ASB2 STOML3 NACC2 PRDM6 MESD GPR84 ACTA2 FRS3 NKX3-1 CUEDC1 TFAP2A MYO1C TRIM11 GALC MYL4 EGR1 ASIC4 PARD6B VEGFA PLEKHA2 NDRG2 CCDC142 CELSR2 COLGALT1 MPZL1 ZFHX3 SOD3 CBX4 FLII PRTN3 EPHB3 RIPOR1 JAZF1 TMEM106A MYPOP ADGRA2 PKDCC SMAD3 ARL4D CBFA2T2 GATA2 TPM1 STK32C ZNF436 FDXR TUBA4A RAB10 PRKD1 HABP4 NKX2-5 GUCY1A1 NFIA FMNL3 TAP1 HOXB3 C8orf58 FEZ2 CFAP97 PCDH1 GUCY1B1 TBX20 LACTB RAPGEF3 RASA2 CACNA1G ZIC3 CRABP2 FZD7 WNT2 GLT6D1 RHOB TMEM106C PLVAP TBKBP1 DHX40 HSD17B12 NIBAN3 FGF11 NR2F1 DES ESAM DZIP1 ARHGEF17 BMP4 SAMD11 CASZ1 TMEM8B WIPF1 LTB4R2 SHANK1 SUPT3H GATA6 SOCS7 MBOAT1 POU5F2 ZSWIM4 KDM6B PPP1R9B SLC18A1 GMPPA NEURL1B ATP5F1E GNGT2 TAL1 RBM24 PRR5L CIBAR2 LOXL3 SLC22A17 USP33 PDGFRB TBPL1 TNNT2 SLC2A4 HAPLN1 GNB3 SPAG9 EPOR NOS3 GPR153 DDHD1 ACTC1 ACSS2 PDGFB ANGPT4 CAMTA1 CNTROB PIAS1 ASPDH RAB3A JOSD2 TNNI1 MARCKSL1 HFM1 HS3ST3B1 UBE2E2 ZNF638 DENND1A TMEM181 GNG7 RCVRN LGALS2 CACNG6 ZNF236 BMP2 FBXO25 MMP11 MXI1 GAS6 DOK4 SACK1D MFHAS1 MARVELD1 GDPD5 RCSD1 MARK3 GATA4 R3HDM4 SLC38A12 GNAO1 SCARF2 PDE2A KCNK7 TTC17 KIF26B USP2 TMEM256 TLE2 GATA3 CRLS1 POLL RAD9A CHST15 LRRC4B HADHA ID4 FBN2 SALL3 PLEKHH3 MBNL2 OBSCN RASSF2 DKK1 TCF21 PALM SNX22 GABPB2 HMG20A PRTG ATF7IP2 MXRA8 SNRNP70 BMPER MARK4 CDC42EP1 SLC41A3 BTRC PSAPL1 MED9 VASH1
Column: pone.0141066.s004.xlsx-Genes-HUMAN
Caption: genes revealed enrichment for functions associated with signaling, transcription and cardiac development and specification (**S1 Table**)  Candidate cardiogenic genes identified based on an epigenetic gene expression of human and mouse ESCs.Genes, function and gene ontology analysis is shown.(XLSX)  Click here for additional data file

Paper: PMC4617299
